Paper: PMC7025138 (part 6 of 13)
Gene lists read by software from the paper's tables and supplementary files (Rummagene). Names were converted to human gene symbols, whatever the organism studied; row order is not kept.

Column: mmc2.xlsx-Table_S6-Unnamed_176
Genes (57): ACTRT2, ALDOB, ANKRD23, CARD8, CD58, CENPP, CIAO3, CIRSR, COX7A1, CPTP, CRCP, CRNN, CYP17A1, DCAF10, DEFB1, DSTYK, EDN3, GABBR1, GML, HACD3, HHIPL1, JADE2, KAT6B, KDM8, LGR4, LTN1, MAP4K2, MRPL30, MZT1, OR10H1, PANK2, PAX6, PCCB, PI4K2A, POLR1E, PPY, PYGM, RPL23, RRN3, SAMD14, SCMH1, SLC25A37, SLC7A1, SMIM20, SORL1, SRP19, STK24, SYNE3, TPGS2, TPI1, UBE2E2, VIPR1, VPS11, WDR46, ZBED4, ZNF324B, ZNF497

Column: mmc2.xlsx-Table_S6-Unnamed_177
Genes (62): ANKRD65, AP5Z1, ARL4D, ATAD3A, BEX2, CA4, CALCB, CBLB, CCDC146, CD300LF, CFAP73, CLDN10, COMMD9, DHRS7B, DNAJA1, DYM, FAM234A, FRRS1, GJB1, HKDC1, HLA-B, HNRNPAB, HYCC1, ICE2, IRF6, ITGA4, ITPA, JAM3, JPT2, KIR3DL1, KRTAP2-2, MASP2, MTMR14, NSUN4, OR2AG2, PASK, PCDHA1, PHF20L1, PHLDB2, PYY, RAB2B, RPGR, RPS6KL1, RTL6, SCNN1A, SDHD, SERTAD4, SLC7A6, SPG11, SSNA1, STRIP2, STX3, SZRD1, TBC1D9B, TMC4, TMT1A, TRPA1, TSPAN2, UBB, VGLL4, WDR18, XPO7

Column: mmc2.xlsx-Table_S6-Unnamed_178
Genes (62): ANKRD46, ANO6, ANP32A, ANXA11, APBB3, ARHGAP32, CAMK1D, CDH11, CRHR2, CYP11B1, CYP4F8, DCBLD2, DNAJC9, DSEL, ECD, EHF, EPPK1, FAABTP, FBXO2, FBXO8, FKBP5, FLCN, GPR62, HTR1D, IFNA5, ITIH2, KIR2DL1, LRAT, LSM12, LSM5, MADCAM1, MRAP2, NBAS, NSD1, NUP133, OAZ1, PACS2, PADI4, PGR, PRICKLE3, RBM3, REEP6, RPS29, RPTN, S100PBP, SALL2, SLBP, SLC22A23, SLC26A3, SLC27A3, SOX14, SPCS3, SRPRB, SYTL4, TCF21, TESPA1, THAP7, THNSL1, TRMT6, VPS36, ZBTB44, ZNF343

Column: mmc2.xlsx-Table_S6-Unnamed_179
Genes (61): ABCF1, ADAM2, ANK2, CARD8, CATSPERQ, CDC50B, CENPS, COMP, CSNK1G1, CTBP1, DBH, DCTN3, DDAH2, DDIT3, DLD, DVL2, EHD2, FAM124A, FHIP2B, GLYR1, HDAC5, HIPK1, IL6ST, IPPK, IRAG1, ITGAD, KERA, KMT2E, KRT222, MAMLD1, MCUB, MOCS3, NAGPA, NAPA, NHLRC4, NPRL3, PIRT, PNMA8A, POLG, PSMB9, RASD1, RPF2, RPUSD2, SCUBE2, SDHAF3, SHPK, SIRT2, SLC39A10, SLC8A2, SUMO1, TALDO1, TGFB3, TNFRSF10D, TOM1L1, TSHZ2, VPS26C, WDR47, WFS1, ZBTB7A, ZDHHC24, ZNF511

Column: mmc2.xlsx-Table_S6-Unnamed_180
Genes (60): ACOXL, ADAMTS6, AHDC1, AIFM2, ALDH5A1, ALPI, ATP6V0A4, CAMK4, CAPN15, CCDC28B, CLCNKB, CTHRC1, CTSD, DDX54, DNAJC14, FAM107B, GNAQ, IL21R, ITGA4, KCMF1, KCNT2, KIN, KRTDAP, LIN9, MAP3K1, MIMS1, NAGS, NCKAP5L, NEU1, NFATC1, NPDC1, OR8G1, OTUD6B, PIK3C3, PLAUR, POLE, PRR3, PXMP4, RBM12B, SDHC, SLC2A1, SPDYE4, TECPR1, TFDP1, TLR6, TRARG1, TREX2, TRIO, TRIQK, TTC38, TUBA1C, UBASH3A, UBE3B, UBE4A, USP39, YWHAH, ZC3HAV1L, ZFP36L2, ZFYVE9, ZNF827

Column: mmc2.xlsx-Table_S6-Unnamed_181
Genes (61): ABHD12B, ANKRD46, ARID5A, ARSK, ASXL3, CD59, DEAF1, DHDDS, DIMT1, DOHH, DUSP15, ESYT1, FANCI, FNDC5, GLA, GTF3C2, HDHD5, IQCH, ISG20L2, KAT5, KLHL40, LPIN1, LRRC28, MACROH2A2, MAN1A1, MAN1C1, MAST2, MED4, MRPL17, MYD88, NALF1, NKX2-6, NOG, NR2F6, OTOR, PDPR, PITPNC1, PLD6, PPIE, PPP1R14A, PRPF40A, PTPRA, RAX2, RBMXL1, RECK, RHPN1, S100B, SLC6A14, SOX13, STRBP, SUPT3H, SVEP1, SYNE1, TBC1D22B, TGFBR3, TGM2, TMEM14C, TMEM67, TSC22D3, UBQLN2, YY1AP1

Column: mmc2.xlsx-Table_S6-Unnamed_182
Genes (60): ANKRA2, ASF1B, CD40LG, CD7, CHM, CIAO2A, CLASP1, CYP3A7, DECR2, DEFB118, EEPD1, GRK2, HS1BP3, HSPB9, IL22RA1, IL22RA2, IL6ST, KAT2A, KCP, KLHDC3, LDB1, MAD2L2, MATCAP2, MTCL1, NRSN2, OR4C3, OR8A1, ORC3, PCP4L1, PDCD7, POFUT4, POU6F1, PRRT3, PTPN11, PTPRF, RAI1, RBBP9, RNF125, RUNX3, SAFB, SEBOX, SERPINH1, SLC22A15, SLC22A8, SLC35B4, SMCR8, SMIM3, SOX4, SUSD4, SYCE1L, SYNE4, TFE3, TMEM65, TXNRD2, UBE2F, WASF2, ZNF100, ZNF2, ZNF362, ZNF599

Column: mmc2.xlsx-Table_S6-Unnamed_183
Genes (59): ALG9, ARHGEF18, ASPRV1, CCDC34, CCL13, CCM2, COL4A6, DDIT4L, DOCK3, ENPP2, FAM53A, FBXW5, ING5, KLHL9, LDLRAD4, LGMN, LSAMP, MYORG, OPRK1, OR52A5, ORMDL2, OTUD6B, PNLIPRP3, POGLUT2, PSMD7, R3HDM4, RABGAP1L, RAE1, RAMP2, RBM18, RNF25, S1PR2, SERINC5, SHF, SKI, SLC35E1, SLC5A5, SLC7A10, SNAP47, SNTB1, SNX13, SON, SRSF1, STARD10, STX1A, SYNGR2, TAF3, TBX19, THBS1, TMEM190, TOPBP1, TSKU, TSPO2, TTC16, USP49, ZMYND8, ZNF324, ZNF573, ZNF804A

Column: mmc2.xlsx-Table_S6-Unnamed_184
Genes (57): ASPG, ASTN2, BEND7, BSDC1, CGB7, DDR2, DDX60L, DIRAS2, EIF4E3, FAM181B, FDXR, GBA1, GPATCH11, HDAC1, HOXB7, IMPA1, INTS14, ISYNA1, KCNH6, KLRD1, MAN1A1, MED26, MFN2, MORF4L2, MYO1D, NEDD1, NIPAL3, ODC1, OR14I1, OR5AU1, PCNX2, PLAA, PRTFDC1, PSD, REG4, RHNO1, RSPH6A, SAXO6, SETD6, SKIC8, SLC25A18, SLC25A23, SLC25A5, SLX9, SMPDL3B, SOX21, SPAG7, SSH2, TARDBP, THAP8, TMIE, TRIM25, TTLL9, TXNL4B, VAV3, ZNF273, ZNF583

Column: mmc2.xlsx-Table_S6-Unnamed_185
Genes (61): AKR7A2, ARL5A, BNIP3, CABP2, CARF, CCN2, CHM, CLTRN, CX3CL1, CYP4F12, DCAF8, DCHS1, DHX35, DRC5, DTNBP1, EFNB3, EPDR1, FAF2, FBXO5, IFT140, INPP4B, ITM2A, KCTD3, LAMTOR1, LENG9, LRBA, LRP5, LTBR, MED22, MESD, MOB2, NEK9, NPBWR2, PCDHGB1, PIGN, PKHD1L1, POLR1C, PRKD2, RAD50, RHCE, RPS6KA5, S1PR4, SEMA6D, SERPINB8, SH2D2A, SLC66A3, SLF2, SLFN11, SNTG1, SNX33, SPINK2, SPPL3, SPRR3, STEAP4, TAS2R30, TMEM204, TUBB2A, U2AF1, UBE2Q1, WIPI1, ZNF674

Column: mmc2.xlsx-Table_S6-Unnamed_186
Genes (60): ACACA, AGFG2, CCDC144A, CDCP2, CLRN3, DNAAF2, DSP, F2R, FLT3, FOXR1, GTPBP1, HNRNPLL, IPO8, IRAK4, ITGAX, ITGB1BP2, KCTD9, KIRREL1, LETMD1, LY6G5C, LYG2, LYSMD2, MAP2K6, NLRC3, NLRP14, NPSR1, NTAN1, NUDT19, ODAD3, PDGFD, PDK2, PLA2G5, PLEKHG6, POMC, PPP5C, PRAM1, PRCD, PRR18, PTPRT, PYDC1, RTN2, SLC35B3, SLC6A17, SLC6A4, SLC7A5, SNX13, STC1, STK38, SYNJ2, TANGO6, TMEM161A, TUBGCP5, UBE2M, UPF2, USP24, UXS1, WDSUB1, ZNF784, ZRANB2, ZSCAN26

Column: mmc2.xlsx-Table_S6-Unnamed_187
Genes (62): ABCD1, ABHD12, ADAMTS4, ANKEF1, APOBEC3H, ATP2C2, B4GALT7, CAND1, COMMD5, CTSS, DOLK, ERCC6L2, ETFA, FBF1, FOXD2, FOXP1, GAGE1, GATAD1, GEMIN4, GRM8, H4C16, HKDC1, IMPA1, KCNJ4, KRT3, LRRC45, LTC4S, LUZP4, LYRM2, MAP3K7, MC3R, MICAL2, MRPS22, NLRP6, NPHP3, NTNG2, NYAP1, OPA3, OTOL1, PALMD, PGBD2, PLCG2, PRKAR1B, PRRT2, RAB8A, RBL1, RENBP, RNF141, RNF207, SFSWAP, SLC26A1, SLC38A11, SLC48A1, SPIN3, TASP1, TLE2, TPP2, TRPM1, VDAC2, VEGFA, ZBTB18, ZNF841

Column: mmc2.xlsx-Table_S6-Unnamed_188
Genes (61): ACTB, AGPAT5, ARL5A, ARRB1, ATP5F1E, BAG4, BAG5, BPIFB3, C1GALT1C1, CAVIN3, CCNB1IP1, CDK9, CFAP65, CLDN25, ECHDC1, EEF2KMT, ESR1, ETV6, FRMD1, KDM5C, KLK15, LIMK1, MGP, MRPS18C, MYCT1, MYOCD, NCAPD2, NCS1, OR12D2, OR4S1, PAFAH2, PCDH15, PDS5A, PLCB1, PLGLB2, PNMA2, PYHIN1, RALY, RAP1GDS1, RARA, RGS10, SALL2, SFRP4, SH3BGR, SLC16A3, SLC5A6, SMOX, SNRNP48, SNRPF, SP4, SPHK2, TNIK, TOP1MT, TRIM24, VASH2, WWOX, ZBTB2, ZFP41, ZNF333, ZNF662, ZNF8

Column: mmc2.xlsx-Table_S6-Unnamed_189
Genes (60): ATG5, ATXN2, ATXN7L3B, B3GNT5, CAMK2D, CAPN12, CDK5RAP2, CHAF1A, CKAP4, CORIN, DEFA5, DHX33, EIF2B1, EPHA10, EVL, FAM187B, FUNDC1, GFUS, GNPDA2, HMGN3, HOXC11, HS6ST1, KCTD13, LEMD1, LRRC3B, LYRM9, MCPH1, MYL10, OAS1, OR7G1, PAPLN, PARVG, PIDD1, PNLIP, PRDM8, PRKAB2, REEP1, RGL1, RMND5B, SASH1, SH3TC2, SLC22A17, SLC25A37, SLC9A3, SNRPD2, ST6GALNAC1, SUMF1, TEKT5, TGFB3, TMEM209, TNPO3, TOMM22, TOX4, TP53I11, TSPAN4, TSPOAP1, USF1, VSTM2A, ZMYM4, ZNF280C

Column: mmc2.xlsx-Table_S6-Unnamed_190
Genes (59): AIF1, AKR7A3, AP3D1, ASCL2, ATP10D, BANF1, BDKRB1, CARD10, CCND1, CDK10, CENPH, CHRNB3, DMXL2, FAM3C, GAL3ST1, GPR153, HEATR1, HOXC6, KCTD8, KRT77, MAVS, MBNL1, MPI, MYL12A, NUDT19, OR10P1, PIAS1, POLI, PRG4, PRR3, PRSS38, PRSS53, PYROXD2, RAB2B, RAPGEF6, RRM1, RTL9, SEMA4A, SFRP2, SIN3A, SLC16A4, SLC16A6, SPECC1L, SRP54, TBC1D2B, TERT, TMEM144, TMEM53, TMEM59L, TNNC2, TNNI3, TSPAN18, TSPAN6, TTC19, VILL, ZC4H2, ZNF236, ZNF75D, ZNF875

Column: mmc2.xlsx-Table_S6-Unnamed_191
Genes (58): A4GNT, ADTRP, APCS, ARRDC5, ATP6V0B, BARHL1, BIN1, CASP3, COCH, CX3CR1, DDC, DENND3, DENND4C, DNAJC18, DTD1, E2F8, ELFN2, ELL2, EXOSC10, EXOSC6, FLCN, FRMD8, FZD6, GLI3, IHH, IL18, ISL1, MBD5, MYH10, MYO1E, NLGN3, NQO1, PCGF5, PRCC, PRR12, REEP4, RIPOR1, RNF141, S100A12, SIAE, SLAMF7, SLC2A14, SUPT3H, SYCP1, TCEAL1, TFB2M, TM7SF3, TMBIM4, TMEM231, TOP3B, TRIM65, VPS37A, YLPM1, ZMAT1, ZMIZ2, ZNF428, ZNF491, ZSCAN29

Column: mmc2.xlsx-Table_S6-Unnamed_192
Genes (58): ABHD13, ABHD2, ADM5, APOC3, ARL13B, ATG14, BAG4, CAPN2, CASP10, CC2D1B, CD40LG, CHST3, COA5, CYP4F2, CYP4Z1, DSTYK, EBI3, EIF1AX, FAM178B, FDXACB1, FSTL4, GNG7, GRM7, HEY2, HSF1, IFT54, IL25, KRIT1, KRTAP5-11, LIG1, LRP2BP, MDM4, MRGPRX1, MYPN, NAPA, NPFF, OSBPL7, PER2, R3HCC1, RALGDS, RNASEH1, RYR1, SEMA5A, SLC12A7, SLC18A2, SLC19A1, SLC22A13, SLC24A4, SLC38A7, TRAF6, TTC39C, UCK1, UQCRC1, ZMAT3, ZNF202, ZNF586, ZNF646, ZNF701

Column: mmc2.xlsx-Table_S6-Unnamed_193
Genes (57): AP4B1, ARHGAP15, ARHGEF5, BCAP29, BSPH1, CADPS, CAPN11, CEP76, CHMP5, CIMAP1B, CREB3L1, DPEP3, ECM1, FAM111B, H2BC18, INPP5J, KRTAP12-4, LGMN, LIX1L, LNPEP, LRRTM2, LY96, MACF1, MARK4, MGST3, MID1IP1, MROH6, MTHFR, NCBP2, ODAD4, PIWIL2, PRKAG2, PRMT2, PRPF38B, PRXL2A, RASSF10, SAMD4A, SKAP1, SLC35G3, SNTA1, SNX4, SYT7, SYTL2, TBC1D10A, TFDP1, TGDS, TIAM1, TMEM209, TREML2, UGT2B4, VGLL4, WDR81, WIPF2, ZC3H7B, ZNF33A, ZNF585A, ZNF623

Column: mmc2.xlsx-Table_S6-Unnamed_194
Genes (57): ACSL6, ACSS1, BCAR3, BMP8B, BRPF3, COLGALT1, CRYGC, CYP2W1, DIPK1A, DLAT, DOK5, DVL3, ERLIN1, EXOC2, FAM217B, FAM3C, FTO, HJV, HMGA1, HOXC8, ITGAL, KARS1, KCNH5, KLHDC8B, LTB, MAS1, MRPL28, NACA2, NIPAL3, NKAIN1, NSD1, OPRL1, PAFAH1B2, PFKL, PMS1, PRDM1, PRKCSH, PTCH2, RASSF2, RBPMS2, RNF122, SFT2D3, SFXN3, SHC2, SMAP2, SOCS4, SYT11, TAS2R20, TATDN2, TENT5D, TMEM169, UTP11, VPS33B, YY1AP1, ZFP91, ZNF284, ZNF493

Column: mmc2.xlsx-Table_S6-Unnamed_195
Genes (58): AAGAB, AMELX, B3GNT6, BCAT2, BMP10, BNIP3, CIDEA, COL13A1, COL1A2, CRIM1, CSNK1G1, DENND4C, DUSP10, EIF1B, ERAL1, FGD3, FMNL2, FPR1, GEMIN5, GRB14, HABP4, HCCS, HNMT, HVCN1, IPO9, KIF2A, MAFG, METTL2A, MGAT4C, MLEC, MYBPC3, NAE1, NFS1, NRIP3, NXNL2, OR5D14, PFKFB2, PGAP1, PLA2G2A, PLA2G4D, PLA2G6, PLCE1, PLXNA4, PTPRF, RASSF3, SLC25A29, SLC44A1, SLC44A2, SSPN, TCFL5, TFG, TM9SF1, TRPM8, ULK3, ZCCHC7, ZFY, ZFYVE28, ZNF764

Column: mmc2.xlsx-Table_S6-Unnamed_196
Genes (54): ABCC6, ACAT2, ADCY4, ANKRD53, ARK2C, BTD, CD63, CEP89, CFL1, CLPSL2, CRY1, CUL4A, EGLN3, EIF1AX, EIF4G2, ERBB3, FBXO34, GABRA3, GNAQ, GPRIN3, HELB, ISX, KCTD2, KRT18, KRT27, LCMT2, LILRA1, MAN2C1, MCF2L2, MORN3, MPLKIP, MSTN, NR3C2, NR5A1, NTMT1, PAFAH1B3, PIK3R6, PRKAA1, PSTPIP1, PTGES3L, SLC38A9, SORCS3, SPTA1, SRPX2, STAU1, STS, SYNGR1, SYNJ2, TAMM41, TBR1, TXLNA, UGT1A8, XPNPEP2, ZNF260

Column: mmc2.xlsx-Table_S6-Unnamed_197
Genes (55): ADAMTS4, ARR3, CD320, CD3E, CDAN1, CDK11B, CHMP5, CHORDC1, CMTM3, CRAMP1, CRTAM, CRYBB1, DAPK2, DEFB121, DSN1, FAM174B, FBXL17, GLE1, HCFC1, ING3, ITFG1, KIF25, KRT1, KRT85, KRTAP4-11, LRRC8B, MAGED2, MED10, MMEL1, MXRA5, NLRP8, NPC2, P4HA1, PABPC3, PPIB, PRUNE2, PTPRA, RABGAP1L, RASA1, RPS5, RTEL1, SBNO2, SH2B1, SH2D1B, SLC25A3, SLC35D2, SSU72, TAS2R40, TFCP2, TMED9, TRA2A, TSEN34, VIPR1, WNT11, ZNF622

Column: mmc2.xlsx-Table_S6-Unnamed_198
Genes (52): ABL2, ALDH16A1, ARL15, ARL2BP, BEST3, CAMTA2, CFAP47, CLK3, CPN2, DUT, ELF4, EPM2A, ESR1, FANCF, FRMPD4, GATA5, HIP1, HOXA2, JAG1, KRT75, LCE3A, LRRC25, MED6, MFN2, MRAP, MYO7B, MYRF, NME9, PALM, PASK, PBX1, PDE6G, RGS11, RNF125, RTP4, SLC40A1, SOCS4, SPACA1, SPATA20, STAP2, STK32C, STX19, TCHP, TMEM183A, TRIM59, VARS1, VPS8, WHRN, YPEL1, ZC3H14, ZNF526, ZNF718

Column: mmc2.xlsx-Table_S6-Unnamed_199
Genes (55): ADPRHL1, ANKRD12, ATP6V1E2, C1GALT1, CACNG7, CAV1, CCNYL1, CDKN2C, CLN3, CNDP2, COL12A1, CTDSP2, FAM171A1, FHDC1, GABBR1, GJB3, GNRH2, GPER1, GTF2A1, IAH1, KIAA1549, LRPAP1, LTV1, MUC20, MXRA7, MYO5C, NFRKB, NUTM1, OCRL, PELP1, POMGNT1, PPP1R16A, PTPN22, RAB39B, RAMP1, RNASE2, RNF138, RPS19, RYR2, SHISA2, SIX3, SIX4, SLC22A23, SLC25A47, SLC35E1, SLC44A1, ST6GALNAC1, STN1, TEK, TMEM229A, TMEM69, TUBB2A, USP45, VDR, VPS37C

Column: mmc2.xlsx-Table_S6-Unnamed_200
Genes (55): AKT1, ARHGEF26, B4GALT6, BEX5, BICD1, BSDC1, CAP1, CEBPB, CHAC1, CHRDL1, CHRM1, COX11, CPAMD8, CUL4A, DUS1L, ECE2, ELAPOR2, EPS8L3, FEM1B, FGFRL1, FREM2, GABRP, GATD1, GNG8, GRHL2, HMGN1, L1CAM, LDLR, LGALS13, LRIT1, MFSD12, MMP28, NAA20, NME3, NPPB, NUAK1, NXT2, PLA2G5, PPP1R18, PPP2R5B, RASAL1, RBBP4, RND2, SERPINE2, SNRNP70, SORT1, SPIN4, SPPL2C, TBC1D9B, TLNRD1, TNFRSF10D, TUBA1A, VPS54, VSTM2B, ZNF235

Column: mmc2.xlsx-Table_S6-Unnamed_201
Genes (52): ACP6, ACTR1A, ARRB2, CCDC152, CD151, CDC40, CDC42BPB, COL15A1, EIF4ENIF1, FOXD4L1, FRA10AC1, FRS2, HMOX1, IGF2R, IL16, ITSN1, IZUMO2, LPCAT4, MELTF, MPV17L, MTG1, MYADML2, NCLN, NTM, NUCB1, OR2AE1, PACS2, PALMD, PDRG1, PISD, PLCH1, PNPLA8, PSMC1, PUS7, RASA1, RFC4, RFX4, SALL3, SH3GLB2, SLC15A1, SLC16A11, SLC1A7, TMEM109, TMEM230, TPSG1, TRIM62, TRMT112, TSPAN6, WDR35, ZFAND1, ZFYVE9, ZNF431

Column: mmc2.xlsx-Table_S6-Unnamed_202
Genes (53): ACTR10, ALPK2, ANXA7, ARPC5, C9, CD1E, CHAT, CNOT4, CRTC2, CTRC, CUTA, ECH1, ERF, ETV7, FAF2, FCSK, GARIN3, HSPB6, ISM2, ITGA3, KIF18B, KLHL34, KRR1, LNP1, MRE11, MTSS1, NFE2L1, NOC3L, OPTC, OR10K1, OTUD3, PIGK, PLD6, PPIA, PTK2B, RBPMS, SFRP4, SIX5, SLC2A2, SLC40A1, SMC3, SSC4D, SSR1, THEM5, TMPRSS13, TPRG1, TRMT2A, UNC13A, ZBTB33, ZHX3, ZNF143, ZNF491, ZSCAN4

Column: mmc2.xlsx-Table_S6-Unnamed_203
Genes (53): ABCG4, ABHD17B, AKR1E2, ALOX15, CCNE1, CLEC4D, CUL3, CUL5, CYP27B1, DISP2, DOP1A, ERCC3, EXOSC5, FOXA1, GADD45B, GRB10, HMGCLL1, HSPBAP1, HTR2B, INHBC, LGI2, LRP3, LYG2, LYRM4, MKNK1, NEU2, NFE2, OVOL1, PDZRN3, PIP4K2A, POLG, POMT1, PPP1R42, PPP4R1, RECQL4, REEP1, RNF138, RPRD1A, RRP1, SEC11C, SEMA5A, SHISAL1, SLC35B2, SMIM15, SUSD4, TCEA2, TGM3, TMEM171, TMEM245, TREH, UBASH3B, WDR86, ZKSCAN7

Column: mmc2.xlsx-Table_S6-Unnamed_204
Genes (51): AMT, ANKFN1, ARFIP1, ARRDC1, BCL2L13, C1D, CAPN15, CCDC73, COA8, CRIP2, DBF4, DEGS2, DENND4A, DMBT1, EIF2S2, ETV5, EYA4, FOXD1, GABRB3, GARNL3, H3C12, HNRNPCL2, KRT77, LEPROT, LRRIQ4, LRTOMT, LYPD6, MGST1, NME6, NXT2, PLSCR2, POLE4, POLR2A, PPP4R3A, RAB8A, RCAN2, ROM1, ROPN1, SACK1C, SLC35G3, SLC36A4, SLC5A5, TMEM150A, TNNT1, TRMU, TSHZ1, TSPAN11, TYW5, UBR2, ZNF18, ZNF92

Column: mmc2.xlsx-Table_S6-Unnamed_205
Genes (51): ANGPTL1, ARHGAP1, B9D2, BCAP31, CCDC110, CCDC9, CELF3, DIRAS1, DRG1, EMB, FEZF1, FGF11, FOS, GIMAP7, IRX4, KDM2B, KLHL5, METTL24, MFSD6, MGAT4A, MRPS16, MYOT, NCAPD2, NPTX1, NRSN1, PADI2, PGLYRP3, PITPNC1, POLA1, PPP1R2, PTH2R, PTPN9, REG4, RNASE10, RPS14, SIKE1, SMU1, SNRPC, SPATA4, SULT1B1, TIPIN, TMEM169, TMEM230, TRIM50, USP31, VCF2, VWA5B1, WNT1, ZNF543, ZNRF1, ZSCAN29

Column: mmc2.xlsx-Table_S6-Unnamed_206
Genes (52): ACYP2, APP, ATF7IP2, ATM, CCDC43, CCDC78, CENPP, DNAJC22, ELK1, ESX1, EVI2A, FAM13C, FNDC3B, GCM1, GRM7, GRN, HELZ2, IGFL4, INPPL1, KAT2A, KCNJ14, KCTD16, KLK13, KRTAP10-4, LILRB5, MECR, MYO1B, NFAT5, PCDHB7, PEDS1, PHETA2, PIK3R3, PLXNA4, POMT2, PRPSAP2, PSMB6, PSMD14, RMDN1, ROCK2, SH3RF3, SLC25A33, SLC30A3, SMARCD1, SMIM5, SP140, TCERG1, TCF12, TEX36, TUBB6, WIPI1, ZBTB33, ZSWIM7

Column: mmc2.xlsx-Table_S6-Unnamed_207
Genes (48): ADPRH, AMPH, ARSF, BMPER, CDC37L1, CISH, CMTM2, COL8A1, CUL5, DLST, DNAJB4, DYDC2, EIF4EBP2, FEN1, FHOD1, FKBP1A, FYTTD1, GPR132, HCLS1, INTS7, ITGB2, ITLN1, JAK2, KRTAP12-1, MAGEB10, MTCL2, MYO18A, NIPAL4, NR2C2, OR51F1, PARN, PCDHGA6, PES1, PIP4P1, PLCL2, PPP1R12B, PRKAB2, RBM43, RNF25, SLC22A10, SMG5, SPTBN5, SS18L1, TEAD4, TMEM184B, TRPA1, USP28, ZNF585A

Column: mmc2.xlsx-Table_S6-Unnamed_208
Genes (49): ARFIP1, ARHGEF6, B3GALT4, BDP1, CAGE1, CCND2, CDK7, CLUL1, CST6, CSTB, DACH1, DPPA4, DTD2, EHD4, EVI5L, GSTA3, HKDC1, HLA-DPB1, HOXD3, IL23A, KIR2DL1, LILRA4, LSM7, MAPK11, MAPRE2, MAVS, NRL, NT5M, NUP93, NUPR1, ONECUT3, OSTN, PARP2, RAB5B, RGL4, SH2D5, SLX9, SMUG1, SSBP4, STK33, STOM, TENT5D, TFEB, TGM1, TIRAP, TP53RK, TRMT13, UHMK1, ZNF577

Column: mmc2.xlsx-Table_S6-Unnamed_209
Genes (50): ABR, ANKRD34A, AP4M1, ARRDC5, CCL25, CEACAM4, CELA3A, CFAP184, CYB5R2, DHRS1, DMGDH, ECI2, EML5, GLCE, GPX6, HACL2, IFFO1, ILKAP, INTS1, ITGAD, KLK7, LDOC1, MBL2, MBOAT4, MIGA1, MUC7, NRIP3, OLFML2A, OR4D9, PAQR3, PDCD6IP, PI4KA, PNP, PPP1R2, PTPRM, RRS1, SALL2, SIGLEC9, SRCAP, SSH3, TAS2R43, TENT5B, TMEM130, TMTC4, TRPC7, TSG101, TUBD1, USP30, VCPIP1, WDFY2

Column: mmc2.xlsx-Table_S6-Unnamed_210
Genes (49): ACOX1, ADCY9, AP3S1, ARMC8, CNOT6L, COMMD10, DDN, DNAI7, DUS3L, EMILIN1, EVI2A, FAM177A1, FLI1, GTPBP10, H4C2, HSPA12A, HTR7, KRTAP22-2, MBOAT7, MED22, MON1A, MYOM2, NUP160, OXA1L, PCDHA11, PLPP7, PLSCR1, PRR15, PYDC2, RAB29, RGL3, RS1, RSF1, RTN4RL2, SACK1B, SHBG, SLC31A1, SLC38A7, SLC4A4, SPNS2, SULT1A3, TGFB3, TGIF1, THPO, TSGA10, TVP23C, UBAP1, ZNF613, ZNF618

Column: mmc2.xlsx-Table_S6-Unnamed_211
Genes (47): ABHD16A, ANO2, ARL8A, ARMCX1, BCL9, CALCOCO1, CCDC88A, CDH17, CDKL3, CIDEB, CTHRC1, DNAJC5B, ERAP1, FAM25A, FYTTD1, GPKOW, IER5, IGFBPL1, IKZF1, KIF1C, KLK5, LRRTM2, MBLAC1, MT1X, NUDCD3, OR1N1, OR4K5, PBLD, PHKA1, PHLDB3, PIP5K1C, POLR2F, PRR3, PSMD12, RBFOX2, RTL5, SERPINA1, SH3RF2, SLC16A9, SLC25A17, SLC25A51, SYNPO2L, TFRC, TMEM161A, UBA6, UVSSA, WDTC1

Column: mmc2.xlsx-Table_S6-Unnamed_212
Genes (47): AMOTL1, ATP6V0A2, BDP1, CELSR2, CERS4, CHEK2, CYBA, DCAF11, ECT2, EFNA3, ETF1, EXOC5, FBXW8, GAK, GINS3, GRM3, GYG1, H2BC3, HNF1A, MINDY2, MMP21, ORC2, PLEKHH3, PNMT, PRKACA, PRSS8, PVRIG, RERE, RFWD3, RRN3, SAMD10, SETX, SH3BGRL, SMAD2, SOX8, SPATA13, SRD5A1, SUCO, SUPT3H, SVIP, TEX19, TGFBR3, TRIM56, UCP3, UTS2B, ZBED3, ZNF589

Column: mmc2.xlsx-Table_S6-Unnamed_213
Genes (47): ACTR6, ARHGAP45, ASB1, B4GALT3, B4GALT7, CACNB1, CCDC89, CCNC, CD40LG, CD48, CDK6, CHRNA10, CKMT2, CNTNAP1, DCST1, DNAJB12, DTX3, EPHA5, ERICH6, FER, GABARAPL1, GABRA5, GARIN5A, GDF5, HOOK1, HSP90AB1, INTS10, ITGAL, ITPKA, JAG2, KIF13B, LAIR2, MAGEB4, MAST3, MZT2A, OPN5, PGM1, PRPF3, RBBP8, RRAGB, RUNX3, SDHD, STYK1, TDO2, TMEM236, VASN, VCPIP1

Column: mmc2.xlsx-Table_S6-Unnamed_214
Genes (46): ABCA10, AP3S1, APBB3, ATP11B, BMP2K, CACNG3, CASS4, CLDN3, COMT, CUL2, CXCL8, EPO, FGF10, FOXF1, GEMIN5, GJC1, GOLGA1, GRHPR, GRIA4, KBTBD8, LGMN, MBTPS1, NLRP4, OTUB1, PCDHA8, PER1, PGAP4, PI4K2A, PREX1, PROSER1, RFT1, SENP6, SHISAL2A, SLC5A6, SOWAHC, SPATA24, TAOK1, TMC3, TMPRSS3, TSPYL5, TTC16, TULP2, VWA3B, YTHDC2, ZNF253, ZNF276

Column: mmc2.xlsx-Table_S6-Unnamed_215
Genes (47): AKAP3, AKNA, ANKRD34B, ARF5, ARHGAP24, ATP1B2, BICDL1, CCNT1, CD69, CFL1, CNIH4, COL23A1, DCD, DCST2, DLD, DLL4, EIF4E1B, EIF5A2, FKBPL, GFM2, HMGN4, HS3ST3B1, ITPKB, KIAA0825, KIF23, KIR2DL4, KLRD1, KRTAP8-1, LCA5L, METTL17, NADSYN1, NETO1, NIPAL3, NLE1, PRR23C, RGS5, RMND5B, SCRN2, SELENOP, SEMA5B, SGCB, STEAP1, TAF1, TMPRSS7, TMT1A, UBA6, ZNF667

Column: mmc2.xlsx-Table_S6-Unnamed_216
Genes (46): AAK1, ATAD3B, BCL6, BDH1, BNIP3, CES4A, CHD9, CRYGD, CYP3A5, DSN1, EGR1, EIF6, FGF5, GPAT2, HSF4, KRTAP9-4, LSM12, LURAP1, LYRM1, METTL25, MRPL46, NANOS2, OR4Q3, OR52E6, PLXNA1, PPM1K, PRKN, RALGAPA2, SAMHD1, SC5D, SCNN1G, SGSM1, SH2D2A, SH3BGRL, SLC9C2, SMAD4, SMAD5, SOX7, SP1, TFDP2, TNNI2, TRIO, TUBA3D, XYLB, ZNF205, ZNRD2

Column: mmc2.xlsx-Table_S6-Unnamed_217
Genes (47): ABCC1, ADAM33, ATOH8, C7, CAMKK1, CCNC, CDK10, CDKL5, CHST5, CIC, CLEC3B, CSNK2A1, CTNNAL1, DHDDS, FAM171A2, FARS2, FBXL22, GAPDH, HID1, IRF2BP2, KANSL1, LIMA1, LZIC, MYL6B, NAT16, NHERF2, NME9, OR10V1, PDGFD, PIP, PKD1L3, PPM1A, RIMS1, S100A9, SAR1A, SCN2B, SFI1, SGCD, SYNJ2, TALDO1, TMEM74, TRIP12, TRIP4, TUBGCP3, UBE2QL1, ZFP36, ZNF655

Column: mmc2.xlsx-Table_S6-Unnamed_218
Genes (45): ABCC2, ADAMTS4, APOBEC3H, ARSI, ATP11B, BIRC2, CACNA1C, CARS1, CASKIN2, CHD1, DDX54, DRC11, EIF4G3, ELOC, FAM24A, FGB, GDPD3, GRWD1, HNRNPA1L2, IAH1, IFIH1, INVS, IPCEF1, KCNJ12, KCNQ2, KIAA0513, KLHL21, METAP1, MSH6, OR2J3, PCYT1A, PFN4, PIK3R2, PRIM2, PRR12, RAB18, SCN3B, SEZ6L2, SORBS3, SPRYD4, SRSF7, STEAP2, SUN1, VANGL1, YEATS4

Column: mmc2.xlsx-Table_S6-Unnamed_219
Genes (45): ADAMTS8, AZIN2, BICD1, BTG2, CALR, CCDC121, CD69, CNIH2, CRYBA2, DACT1, DHX36, DNAJC6, ESR1, FLT4, GRIP1, GSTA1, HSF1, IKZF4, KNL1, LMTK3, N4BP3, PCDHA7, PDGFB, PKDREJ, PLCG1, PPEF1, PPP1R15A, PSME4, PURG, PXMP2, PYHIN1, QRICH1, SCNM1, SERTM1, SF1, SOX4, TBATA, TBC1D30, TDRD7, TMEM216, VIPAS39, VRTN, XPR1, YAF2, ZIM3

Column: mmc2.xlsx-Table_S6-Unnamed_220
Genes (43): AARS2, ATP7B, BUD23, CADPS, CAPN1, CD6, CENPL, CHD9, COLEC10, COMMD2, CRYM, DCTN4, ECHDC3, EVC2, GUCA1A, HECTD4, HOMER3, HYOU1, IL12RB2, KAZN, KDM4D, LPCAT4, LTBP2, MAPK1IP1L, MNX1, MRPL42, MYT1, NEK4, NEU4, OR4K13, PDPR, PIK3CA, PRRC2B, RAB26, RCN1, RTL3, S100A8, SSBP1, ST6GALNAC1, TARBP1, TMUB2, TSPOAP1, UBE3D

Column: mmc2.xlsx-Table_S6-Unnamed_221
Genes (43): ACSS1, ALG9, ANXA13, APH1A, ARHGAP33, ASCC3, C2CD4A, CCAR2, CCDC92, CTSC, DKK3, FGFR4, GPBP1, GPX4, HOXA11, HSPG2, IL2RG, IRX5, KLHDC2, KLHL7, KLKB1, LRRC3, MGME1, MMP28, MRE11, NSFL1C, NUCKS1, OR7A17, PHF23, PIM3, PLAU, PTCHD1, PYROXD2, RMI2, RPL31, RPL9, RPRD1B, SLC22A7, TMEM150C, TRRAP, WDR91, ZNF146, ZNF3

Column: mmc2.xlsx-Table_S6-Unnamed_222
Genes (45): ANO10, BBS10, BDKRB2, CCDC183, CHAMP1, CHTF8, CLASP1, DNAJA4, DOCK1, DQX1, DYNLT1, DYRK2, ERAL1, FAM151A, FOXR2, GADD45B, GALE, GPSM1, GRK5, HEXIM1, INTS3, LCN10, LIPA, LRRN2, MCTP2, MEX3C, PGLS, PLEKHG3, PNPLA7, PPM1A, PRR13, PTDSS1, RAD9A, RBM28, SCAF8, SH3GL2, SLAMF7, SLC17A5, SLC22A4, SLC6A15, SPINK8, STARD9, TSPAN6, UQCRQ, VIT

Column: mmc2.xlsx-Table_S6-Unnamed_223
Genes (45): ADA, ADAM17, ADRB1, ATF6, ATP5IF1, ATP5MG, ATXN7L1, CCDC68, DACT2, DAW1, DGCR8, ERI1, EXOSC4, LEPROT, LONRF3, MMUT, MORC4, MORF4L2, NFATC2, NOTCH2, PALM3, PINLYP, PRR22, PTGES3, RAB33B, RAD23A, RALGDS, RNF166, RPS21, RPS27L, SFR1, SIRT6, SLC17A9, SLC22A1, SLC35F1, TBC1D21, TNKS2, TNPO2, TULP1, USP32, WDR74, ZBED1, ZFPM2, ZMPSTE24, ZNF491

Column: mmc2.xlsx-Table_S6-Unnamed_224
Genes (44): ADM2, AKNAD1, ARRDC4, ATOSB, BSPRY, CBY2, CXCR3, DCLRE1C, DNAJA3, DPEP2, DUOXA2, GTF3C5, HAUS6, HMGB2, INCENP, INSM1, KMT2D, MAP4K3, MRPS11, MRPS16, NACC1, NOB1, NUDT16, OR9Q2, ORMDL2, PDZD7, PEMT, PIAS4, PYROXD1, RAB18, RASGRP4, RBSN, RNF144B, SEL1L, SEMA5A, SLC25A35, SLC41A3, SPPL3, SRPK3, STK32A, SYTL2, TEKTL1, TRPC3, TUT4

Column: mmc2.xlsx-Table_S6-Unnamed_225
Genes (43): ARL6, AZI2, CD4, CYP2B6, DBX2, DERA, EEF2K, EIF3J, FILIP1, GFOD2, GIT2, GPR31, IL17RE, IRX1, LEMD2, LRCH4, MAN2A2, METTL14, NDUFAF6, NHP2, NINL, PAFAH1B3, PDHA1, PHF21B, PHTF1, POM121L2, PRDM10, PROM1, RELL2, RREB1, SLC25A6, SLC35G3, SLC43A3, SRSF3, SYT11, TMC7, TRIM51, TTLL1, WDR27, YAF2, ZBBX, ZFPL1, ZNF627

Column: mmc2.xlsx-Table_S6-Unnamed_226
Genes (44): ABHD10, ADGRG3, AGAP2, ARL4A, CBX8, COA1, CRTAP, EIF2S3, GPR183, GTPBP1, KHDRBS2, LRBA, LRRC8C, MAPK4, MYO15A, NARS1, NEK4, NPR1, NSRP1, NUP205, OR10C1, PGP, POU6F2, RPS28, SETD2, SLC18B1, SLC35G2, SLC5A2, SNRNP200, SP140, SRSF4, TAFA3, TBC1D28, TMEM169, TMEM243, TPP1, UQCC2, VAV1, WASHC4, ZFYVE28, ZNF318, ZNF488, ZNF622, ZNF883

Column: mmc2.xlsx-Table_S6-Unnamed_227
Genes (45): ALDH16A1, ATG2A, BSG, CCL15, CFAP97, CRYBB2, CTDSPL2, CYP11B2, CYP2C9, F8A1, FTH1, GNPNAT1, HS3ST4, IPO8, KLC2, KLHL7, LRP11, LTC4S, MTURN, NBPF1, NIPSNAP1, NTN5, OR4B1, P2RY13, PCSK4, PDXDC1, PKDCC, PLXNA4, PRM2, RABIF, RINT1, SETD1B, SGCZ, SLC2A11, SOWAHA, SYNDIG1L, TFEC, TMEM8B, TPT1, TRNAU1AP, UBE2E1, UNC45B, XPNPEP2, ZFAND2B, ZNF549

Column: mmc2.xlsx-Table_S6-Unnamed_228
Genes (43): AANAT, BCR, CBX3, CDIPT, CDSN, CFAP144, CHMP6, CRTAM, CYP1A1, DFFA, EMC2, FAM114A2, FAM8A1, GATAD2A, GGCX, KBTBD6, KCNJ11, KDM1A, MEST, MEX3C, MIB2, MMP11, NDUFS1, NF1, OPA3, OR8J3, PELP1, PLCL2, RAC2, RAP1GDS1, REPS2, SGSM3, SOX15, SRP14, STMN4, THOC7, TMPRSS12, TRHDE, ULBP3, USP19, ZNF416, ZNF513, ZNF684

Column: mmc2.xlsx-Table_S6-Unnamed_229
Genes (43): ATXN7L3B, CBX4, CCDC169, COMMD8, COX6B1, DUS1L, ERAS, EXPH5, FAM161B, FCHSD1, FZD4, GID8, HLTF, IFIT5, IL9, MCM4, MRFAP1, MRPS18C, MYBPC2, NEO1, NUP93, OR2V2, PPP2R3B, PRR23A, RAB33B, RAMP3, SERHL2, SH3YL1, SMYD2, SYNGAP1, TIMM13, TMC1, TMLHE, TRPT1, TTYH3, UBA52, UBC, UBE2D2, UFM1, ULK1, VCAM1, VPS26B, YPEL1

Column: mmc2.xlsx-Table_S6-Unnamed_230
Genes (42): ALAS1, ANGPT4, BRSK2, CDKL1, CNTN1, CRABP1, DCDC2B, DDX50, DOK3, DRG2, ENHO, FAM171B, FBXO22, GHRL, GJA10, GRAMD4, HMGCL, HSD17B13, ILF3, JMJD6, MTFR1, MXRA7, NR3C1, NWD1, PDCD1, PDRG1, POLI, POLR2M, PPFIBP2, PYROXD1, RBM26, RIPPLY1, RPL37A, RPP14, SCGB3A1, SLC51A, SMOC2, STX16, TOMM5, TRPS1, TUBD1, ZNF576

Column: mmc2.xlsx-Table_S6-Unnamed_231
Genes (42): ACADM, ANKRD36, ATXN2, AZI2, BMP1, BRI3BP, CATSPER1, CDC23, CEP72, CNOT3, CTXN1, DNAAF4, ESRRA, FAM120B, FCSK, IL10RA, LRRC8A, MYLK4, NAA38, NUAK1, OMP, OR11G2, OR51E1, OSBPL6, PABPC1, PEX11G, POLR2C, PRM1, QPCTL, RABGGTA, RADIL, SAGE1, SARNP, SPRED1, SSBP2, THAP3, TMEM64, TRIM35, USP4, VSTM2L, ZMAT4, ZNF613

Column: mmc2.xlsx-Table_S6-Unnamed_232
Genes (43): ABRAXAS2, ANKRD24, ANXA5, APBB2, ARPC1A, CALML3, CBX7, CDC50A, CDKL3, COL3A1, CORO6, DCAF13, DNA2, DPP9, ENSA, EPN3, EXOSC6, FAM167A, FZD10, GLIPR2, GREB1, H1-4, IRF6, LARS2, MRPL48, NFYC, PARD3B, PGRMC1, PSMC2, SIN3A, SLC1A7, SLC25A1, SLC35D1, SLC60A1, SPOP, STYX, TCEA2, UBE2D1, UNC13C, WASHC4, WDR90, ZNF414, ZNF467

Column: mmc2.xlsx-Table_S6-Unnamed_233
Genes (42): ACAN, ADAMTS14, AMT, ANGPT2, BTNL9, CENATAC, CHRM5, COL25A1, COXFA4, CTDP1, DNAH14, EHF, FAM193A, FDXACB1, HIBCH, HSBP1, KBTBD4, KCNT1, KLHL35, LCN6, LIN37, LRCH1, LYRM7, NLGN3, NSUN3, PANK3, PARP14, PFKFB4, PGM3, PKIA, PSMB1, PTBP1, RPS4Y2, SCARB2, SPATA13, SPATA31E1, SPRED3, TJP3, TPRG1, UBE2B, VASH1, ZYX

Column: mmc2.xlsx-Table_S6-Unnamed_234
Genes (40): AHSG, ANKRD16, ARMC2, ARSA, ATP6V1D, CD48, CFAP97, CPED1, CST7, DDTL, DNAJC7, DRG1, EMP2, FBXO21, FRAT1, GBX2, GFPT1, GPLD1, HEATR5B, HPS3, MAGEL2, MDH2, MKRN2, MXD4, MYOM1, PER2, PIP5K1A, PPDPF, RSPO4, RTN4R, RTTN, SCUBE2, SEC11C, SGMS1, SH3BGRL3, SLC7A2, TOMM6, TOP3A, UTY, ZNF836

Column: mmc2.xlsx-Table_S6-Unnamed_235
Genes (39): ABCB9, CBX3, CDKN2D, CHST10, CLOCK, COA7, CRHR1, DKK1, DNAJB5, FAM117B, GIMAP6, GIPC1, GUF1, HES7, IL7R, KRT23, LRRC57, MAMDC4, OR3A3, P2RX6, PER3, PI4K2A, PSMB6, RAB25, RANBP2, RCAN2, RPL32, SAMD4A, SCAP, SIGLEC7, STT3B, SYT5, TEPSIN, THBS2, TIE1, TMEM106C, TOR2A, UVRAG, ZNF473

Column: mmc2.xlsx-Table_S6-Unnamed_236
Genes (40): ACBD4, ALS2, ARID3A, ATP6V0D2, BRINP2, BTBD1, CACNB2, COMMD8, CTU1, EDEM1, ERN1, ESF1, GRIK2, HSPBP1, IL15, LSMEM2, MTHFR, MUC2, NOL12, PLB1, PRKAB1, PRRG4, RAB34, RAB4A, SCAF4, SEC61A1, SLC12A4, SNCAIP, SSR4, SSUH2, SYT12, TIMM10B, TMEM123, TNFRSF25, UTP11, VTA1, WNT1, YIPF3, ZBED5, ZBTB22

Column: mmc2.xlsx-Table_S6-Unnamed_237
Genes (41): ABCD3, ACKR1, ARHGEF11, ATP6V1G2, ATXN2L, CCK, CLCN6, CLDN4, CPSF1, DOK7, ELL3, EPB41L2, ERC2, GON4L, GORASP1, GPR176, HMGA1, LCAT, MINK1, MLPH, MRTO4, NAP1L5, NOL8, NR3C1, OR14A16, PDE3B, PEG3, PES1, PIK3R3, POGK, PRMT6, ROBO3, SFXN2, SOST, SPIDR, SPRR2F, STEAP1B, TMT1A, TOM1, UBR4, VPS9D1

Column: mmc2.xlsx-Table_S6-Unnamed_238
Genes (38): ACADM, ADORA3, AMPD2, ARGFX, B3GALT1, CYP4F11, DEFB131A, EVA1B, IMMP1L, KLHL8, LEO1, LSM12, LSM7, LUC7L, LYPLA1, MAP3K12, METTL2A, MPEG1, MRPL32, MRPS17, NCOA4, NUDT12, PAQR6, PJVK, PKIG, PLS3, PNPLA3, SAMD9, SLC29A2, SLC2A13, SLFN13, SNIP1, TEKT2, TM6SF2, TMEM91, USP28, ZBTB1, ZNRF4

Column: mmc2.xlsx-Table_S6-Unnamed_239
Genes (42): ADAM30, BLOC1S4, CAPNS2, CATSPER3, CDC50A, CELSR3, CLEC2B, CORO1C, DIDO1, ENPP1, ESM1, FAM47E, FCHO2, FEM1C, FRYL, IL17REL, ILKAP, IRGQ, KRTAP10-5, METTL22, MLXIP, MTX2, P3H3, PAPSS2, PDIA2, PPP2R1B, RAD17, RALGPS1, RNF183, RPP25L, SHKBP1, SLC25A44, SPTY2D1, SSBP4, TENM1, THOP1, VTI1A, YIPF7, ZCCHC8, ZFP36L2, ZNF571, ZPR1

Column: mmc2.xlsx-Table_S6-Unnamed_240
Genes (41): ADAMTSL4, ADCY5, AKIRIN2, APOA5, BLOC1S2, CABYR, CYYR1, DHX8, FMNL2, FOXQ1, FUOM, GAN, GAS2, GTSF1, HMOX2, ING4, KSR1, LRP6, MEGF8, MIDN, MON1A, MRPS7, NFATC3, NXPH3, ODAD1, OR1D5, PPY, PTPRM, RBM12, SAXO1, SLC71A2, SNX25, SPAG5, TALDO1, TAPT1, TRPM5, UBE2B, UBQLN2, USP22, VGLL2, ZMAT2

Column: mmc2.xlsx-Table_S6-Unnamed_241
Genes (40): ABCB8, ACAD10, ARL9, BAD, BLOC1S3, CAMKMT, CAPN3, CBX2, CCDC85A, CCDC91, CD1C, CEP89, DDX54, DLGAP3, EXT1, FCN3, FNBP1, GPKOW, GRAMD1A, H4C1, ITGB1, KCNA6, KGD4, MACROD1, MXD3, PAOX, PDXK, PRDX2, PTPN11, SGMS1, SLC38A9, SLC4A4, SPCS1, SPG7, STRIP2, TAF2, TCP11L2, ZFP14, ZNF114, ZSCAN16

Column: mmc2.xlsx-Table_S6-Unnamed_242
Genes (39): ASAP1, BTF3L4, CACNB3, CCDC71L, CD200R1, CTSZ, FBLN5, FDPS, HNRNPF, HSPA6, IPO5, KLHDC9, KRTAP12-3, LCE3D, MED15, PGR, PHF2, PLCD3, POU3F3, RNF185, SAMD10, SCD, SF1, SH3RF2, SLC12A1, SLC25A26, SLC28A3, SLC5A3, SNRPG, SRMS, STT3B, SYCE2, SYP, TGFBRAP1, TMEM60, UBN2, UQCC1, WDR83, ZC3H3

Column: mmc2.xlsx-Table_S6-Unnamed_243
Genes (37): AOAH, ASB1, CARD18, CLDN18, CMTM3, CSNK2A2, EPHA8, ERICH1, EXO5, FYN, GNA12, GPR55, ITFG1, JRKL, KCNS2, KLHL32, KRTAP23-1, LCE1F, MIA2, NAP1L1, NPHP4, NXPH1, OIT3, PDPR, PGLYRP1, PIK3CG, PSMA6, SERBP1, SLC25A22, SLC8A2, SMARCD3, TIPE2, TMEM121, TRAF1, UCP3, WDR4, ZMYND8
